Source: Rummagene, which extracts columns of genes from supplementary tables. Genes are given as human symbols even where the study used another organism, and not in the table's order.

Genes (6): FBLN2, IGFBP3, IGFBP4, IL6, MMP1, MMP3
Column: 41388_2024_3236_MOESM7_ESM.docx-0-GENE

Paper: PMC11888990
